Paper: PMC10844944
Gene lists read by software from the paper's tables and supplementary files (Rummagene). Names were converted to human gene symbols, whatever the organism studied; row order is not kept.

Column: mmc1.xlsx-Supplementary_Table_description-Table_number
Genes (7): DENND2B CRYBG1 MMP11 CD82 KLF6 ST7 SDCBP

Column: mmc1.xlsx-ST5-Unnamed_2
Genes (66): CXCL16 CRP FGG MBL2 IL7R HP IL16 CCL27 TNFSF10 CSF1 CCL16 IL6ST FGF7 VEGFA CCL14 CXCL10 CCL25 CCL20 CCL7 IL1RN FGF23 VEGFC SELE CXCL6 CCL4 IL17D SAA1 IL36R CXCL8 SERPINE1 IL1R1 CCL2 CXCL1 SAA2 CCL11 PGF IL33R EGF CCL3 IL18 IL2RA ADM F2 CCL24 ICAM1 IL2RB IL12RB2 CCL5 CCL8 CCL22 CLEC11A IL23R CXCL5 APCS CXCL11 IL6R SERPINC1 IL27RA CXCL9 MIF CCL17 IL17RA IL17RD IL1R2 HGF CX3CL1
